Gene lists read by software from the paper's tables and supplementary files (Rummagene). Names were converted to human gene symbols, whatever the organism studied; row order is not kept.

Genes (17): RPS19, RPS18, RPS15, RPS29, RPS5, RPS13, RPS28, PSMD1, RPS24, RPS20, RPS21, RPS23, RPS16, RPS17, RPS26, RPS27, RPS25
Column: mededu_v7i4e31043_app1.docx-6-
Caption: and the results were downloaded on July 7, 2020. For the complete strategies, see **Multimedia Appendix 1**

Paper: PMC8713099
